Source: Rummagene, which extracts columns of genes from supplementary tables. Genes are given as human symbols even where the study used another organism, and not in the table's order.

Genes (19): EPHA10 MET PTK6 ERBB4 DDR1 EPHA6 PTK7 EPHB1 MATK FLT1 EPHB6 PTK2B ROR2 PDGFRA FER PTK2 TIE1 EPHB2 NTRK1
Column: v1.xml-Table_1-Gene

Paper: PMC2897709
